Source: Rummagene, which extracts columns of genes from supplementary tables. Genes are given as human symbols even where the study used another organism, and not in the table's order.

Genes (9): CCNA2, CCNB1, CCND1, CCNE1, CDK1, CDK2, CDK4, CDK6, GAPDH
Column: revised_supplementary_material_wraf064.docx-2-Gene

Paper: PMC12021266
